Source: Rummagene, which extracts columns of genes from supplementary tables. Genes are given as human symbols even where the study used another organism, and not in the table's order.

Genes (62): AADAC, ABCB11, AIM2, ALDOB, ALOX15, ARL4C, ARPP21, ATRNL1, BICDL1, BLK, CCR6, CCR7, CD22, CD5L, CD79A, CDH1, CDH20, CES1, CLEC17A, CR2, CXCR4, CYTIP, DEPP1, EPPK1, FAM153A, FAT2, FCRL1, FCRL5, FSTL3, GPLD1, HOOK1, HPCAL4, IL7R, IRX6, ISG20, ITK, JAK3, LAMP3, LARGE2, LEF1, LGALS2, LTB, LY75-CD302, MAP3K9, MCTP2, NELL2, NIBAN3, NPFFR1, PLA2G2A, POU2AF1, RASAL1, RIMBP3B, SCUBE1, SELL, SERPINE1, SGPP2, TIMD4, TNFAIP3, TNFRSF13C, TNMD, TRIM6-TRIM34, UBD
Column: cgr-0162-0541-s02.xls-mm_cgr_1464_0f176e4272f1_1_7-20-gene_id
Caption: Supplementary data  Click here for additional data file

Genes (65): AADAC, ABCB11, AIM2, ALDOB, ALOX15, ARL4C, ARPP21, ATRNL1, BICDL1, BLK, CCR6, CCR7, CD22, CD5L, CD79A, CDH1, CDH20, CES1, CLEC17A, CR2, CXCR4, CYTIP, DEPP1, EPPK1, FAM153A, FAT2, FCRL1, FCRL5, FSTL3, GPLD1, HOOK1, HPCAL4, IL7R, IRX6, ISG20, ITK, JAK3, LAMP3, LARGE2, LEF1, LGALS2, LTB, LY75-CD302, MAP3K9, MCTP2, NELL2, NIBAN3, NPFFR1, PDE10A, PINX1, PLA2G2A, POU2AF1, PRSS50, RASAL1, RIMBP3B, SCUBE1, SELL, SERPINE1, SGPP2, TIMD4, TNFAIP3, TNFRSF13C, TNMD, TRIM6-TRIM34, UBD
Column: cgr-0162-0541-s02.xls-mm_cgr_1464_0f176e4272f1_1_7-20-gene_name
Caption: Supplementary data  Click here for additional data file

Genes (117): ATP12A, ATP4A, ATP4B, ATP5F1A, ATP5F1B, ATP5F1C, ATP5F1D, ATP5F1E, ATP5MC1, ATP5MC2, ATP5MC3, ATP5ME, ATP5MF, ATP5MG, ATP5PB, ATP5PD, ATP5PF, ATP5PO, ATP6AP1, ATP6V0A1, ATP6V0A2, ATP6V0A4, ATP6V0B, ATP6V0C, ATP6V0D1, ATP6V0D2, ATP6V0E1, ATP6V0E2, ATP6V1A, ATP6V1B1, ATP6V1B2, ATP6V1C1, ATP6V1C2, ATP6V1D, ATP6V1E1, ATP6V1E2, ATP6V1F, ATP6V1G1, ATP6V1G2, ATP6V1H, COX10, COX11, COX15, COX17, COX4I1, COX4I2, COX5A, COX5B, COX6A1, COX6B1, COX6B2, COX6C, COX7A1, COX7A2, COX7A2L, COX7B, COX7C, COX8A, COX8C, COXFA4, COXFA4L2, CYC1, LHPP, NDUFA1, NDUFA10, NDUFA11, NDUFA12, NDUFA13, NDUFA2, NDUFA3, NDUFA5, NDUFA6, NDUFA7, NDUFA8, NDUFA9, NDUFAB1, NDUFB1, NDUFB10, NDUFB11, NDUFB2, NDUFB3, NDUFB4, NDUFB5, NDUFB6, NDUFB7, NDUFB8, NDUFB9, NDUFC1, NDUFC2, NDUFC2-KCTD14, NDUFS1, NDUFS2, NDUFS3, NDUFS4, NDUFS5, NDUFS6, NDUFS7, NDUFS8, NDUFV1, NDUFV2, NDUFV3, PPA1, PPA2, SDHA, SDHB, SDHC, SDHD, TCIRG1, UQCR10, UQCR11, UQCRB, UQCRC1, UQCRC2, UQCRFS1, UQCRH, UQCRHL, UQCRQ
Column: cgr-0162-0541-s01.xls-supplementary_Table_1-gene_name
Caption: data from VAT samples from OW/OB patients with and without hypertension. A total of 79/3**1**  Supplementary data  Click here for additional data file

Paper: PMC10534961
